Paper: PMC13616277
Source: Rummagene, which extracts columns of genes from supplementary tables. Genes are given as human symbols even where the study used another organism, and not in the table's order.

Column: ADVS-9999-e77856-s001.pdf-1-S22
Genes (9): FAU, HTR1E, RPS23, RPS24, RPS25, RPS26, RPS27, RPS28, RPS29
